Source: Rummagene, which extracts columns of genes from supplementary tables. Genes are given as human symbols even where the study used another organism, and not in the table's order.

Genes (25): ABCA1 CYP3A4 AKR1B10 NFE2L2 NR1H2 UGT2B11 ABCG8 CXCL8 PPARA CYP1A2 IL10 CASP3 CASP8 TOP1 ABCG5 TOP2A HMGB1 HMGCR UGT2B10 TNF NAMPT NR1H3 SREBF2 NQO1 SLCO1B1
Column: 6978450.f1.docx-0-Name
Caption: The following materials are available in the journal's online system: table S1: list of target proteins with degree of interactions in PPI network. Table S2: list of biological process. Table S3: list of molecular functions. Table S4: list of cellular components. Table S5: list of KEGG pathways  Click here for additional data file

Paper: PMC8557063
